Source: Rummagene, which extracts columns of genes from supplementary tables. Genes are given as human symbols even where the study used another organism, and not in the table's order.

Genes (953): PIGB, CDKL3, PTPN13, LCN2, DUS3L, SLC25A33, GATC, RP2, SDHAF1, KHDC1L, DUSP10, SPSB4, KLRC4, RPP14, IL6, SMIM26, NOC4L, FGF18, C1orf54, ADH5, GAREM1, ING1, FABP6, MTFP1, NCBP2, LPAR1, SAMD3, JMJD4, RHEB, RPGRIP1L, IRS1, DHRS4, HCST, GNB1L, TRIP6, METTL6, SLC43A2, TRABD2A, C6orf52, SMIM19, SHPK, CRB3, MLLT11, SCG2, LDB3, NAPSA, SDSL, IFT57, TRNP1, SPAG5, AUH, ZNF282, LAMC2, FNDC8, SLC66A2, POMK, AXIN1, BMAL1, ABHD14A-ACY1, TTLL12, OSGEPL1, ATP5MF-PTCD1, APOBEC3B, PANK3, SPTLC1, TOB1, HSD11B2, WASHC3, FBXO16, NEK6, NPIPB7, AP4E1, DCUN1D1, BTG2, DHRS2, NACC1, CENPC, BOP1, TESC, TGFBRAP1, NHSL1, TNFSF13, SLC16A9, ZNF2, BABAM2, GPR143, MKNK2, THAP8, SIRT5, GABARAPL1, KATNAL1, SFT2D2, TRIB3, MBLAC1, SERF2, PRELID2, RGS16, OLFML2B, BBC3, MRPL21, KCTD14, HFE, MPHOSPH9, KRT13, YJU2B, PPP2R1B, BATF2, CRIM1, PAAF1, GPR137, TCF7L1, NNMT, GLB1L, MIER3, SIK1, CAPRIN2, KRTDAP, LYSMD1, BEX1, MERTK, TNNT2, ARHGAP39, MACC1, KLRC3, TIMM23B, WDFY2, UTS2, QRFP, ARL4D, RAET1L, PLA2G12A, ZFP36L2, MAST1, PALD1, HILPDA, COQ6, BANP, SPHK1, CLDN1, PSMG4, ZNF462, CCDC18, MED26, BICD2, IGFLR1, FXYD1, ANKRD13B, PNPLA5, MAGEB17, MISFA, ERBB3, H2BC17, SLC38A5, PET117, SCG5, ZNF239, XRCC2, WWC3, PINK1, PRKAG2, CA2, TNRC18, ZNF707, FRMD6, ABHD6, HSPE1-MOB4, RNASE4, CTHRC1, CARMIL2, WDR4, ZNF789, LNP1, ZNF48, BCL2L2-PABPN1, DNAJB5, TMEM106C, TBC1D3, MBOAT1, GPATCH11, ZFP41, SULF2, ZNF41, CLEC18B, CRABP2, SLC7A2, HK2, PDGFB, PER3, GPR162, ZNF629, BOLA2, SFT2D3, TCOF1, ULBP3, CBX2, H2AC7, CGB5, SULT1C2, TAF13, MROH1, DUSP28, CPAP, TMEM64, SYN2, MANF, TTPAL, RNF19A, ORM2, CP, THBS3, TMEM35B, RAB31, HOOK2, NBPF14, COL3A1, ABCC6, PITX1, JAG2, GCHFR, BLOC1S3, DUSP22, CCNP, KLK6, TMEM40, LANCL2, PDF, ABHD14A, BIK, LCAT, PIGL, GRK4, RAB3IL1, MIOS, SAMD4A, ZFP62, RPSA2, CEP170B, MND1, ZBED2, TPM4, GRAMD2B, TPCN2, FAAH2, TPMT, EPHB3, CITED1, TTC39A, IMPACT, TMEM74B, ZNF219, TOP6BL, MUTYH, ZNF695, PTBP2, GNG3, INSIG1, YPEL3, HGH1, RRM2, SPACA9, HNRNPLL, CYLD, B4GALNT4, AGA, FXYD2, LIAT1, DES, DNAJB9, UCHL3, RAB15, AKAP7, EIF4ENIF1, EIF5AL1, HRK, CCDC68, MED22, TPM1, OVOL2, H4C4, RIPK1, DCTD, CYB561D1, LUC7L, SVBP, ASTN2, UXS1, CORO1A, SAMTOR, EEF1AKMT3, MTFR1, CBX6, SCN1B, CRLF1, OLFM1, PSMA3, DHDH, NR2F1, SLC10A5, GAL3ST1, RBM24, TMEM121, LRRC61, ALS2, GDF9, APOLD1, TAMM41, TMEM107, PIM1, TNFSF9, PEX39, C1orf122, IFNLR1, SNCG, PARD6A, ETV2, CKMT1B, ATXN3, TFPT, FUT3, PDHX, SLC22A5, HBE1, TMEM91, SMCO4, TCIRG1, COQ8B, CHRNA7, GPAA1, LIN7B, CAPZA1, WWOX, PCSK4, STIMATE-MUSTN1, ANKRD22, TIMP2, TMEM201, CCDC9, NUDT17, CRYGS, KIF9, FAM229A, RIOX1, GARIN5A, STAT4, ACCS, IFNAR2, TZMP1, PRR5, SPRY2, FHIP2A, TUT7, WDR13, SLC52A2, MYL9, C1orf210, ZNF134, GRIN2D, MCF2L, IFI27, JPH1, MTURN, TCEA2, RPS6KL1, MED6, TM4SF19, DHRS12, ALG9, RAPGEF6, RFXANK, KLF11, ARL1, ALG10, NDUFV2, CKLF-CMTM1, BGLAP, ACTR10, GCDH, MILR1, SRGAP2B, DFFB, SEC61G, TMEM158, OAZ3, ZNG1E, SLC4A3, TMLHE, ALG11, SUCO, B9D2, CEMIP, ZSCAN30, MRAP2, TTC32, SELENOH, MGLL, IFT43, CD79B, RBBP9, FOXP4, DNMBP, BRD4, ARL17A, BBIP1, KRT222, PRPH, LAMA3, ISM1, RHBG, PMAIP1, NFATC4, JMJD7, STPG4, IFIH1, MAPKAPK5, MCRIP2, TEX36, TMEM39B, LAD1, ZDHHC18, DUSP18, BEND7, RHOBTB3, PMEL, GEM, SNRK, TTLL1, ARPIN-AP3S2, CRYAB, ECHDC2, ERV3-1, LEPR, MEX3D, OSR1, BFAR, STK32C, ZNF132, SYT7, SDHAF4, RCBTB1, METTL25, KLC1, KRT10, S100A14, SPTBN2, CMTM1, REP15, REEP3, C5orf15, ARV1, HOXA6, TSPAN10, PRMT9, MLH1, TMTC4, SPDL1, METTL22, SMIM12, PIBF1, LTB4R2, CAPN7, SPG11, E2F5, SCPEP1, LMCD1, ART5, HYI, RABL2B, GNPTG, PIGW, PDIA5, TMCO6, R3HCC1, HMSD, BHLHA15, ANKS1B, CCDC43, CITED4, UCP2, ARMCX5-GPRASP2, ZNF414, GLIPR1, PRTN3, EVPL, AGAP4, CSKMT, FEZ1, JUND, LCMT1, MBNL2, LSMEM1, IGFBP5, PLEKHA5, RAB24, ECT2, NDUFB3, ID2, EDEM2, CDCP1, ST20-MTHFS, F8A1, OPLAH, SIM2, PEX2, PCNX3, THEMIS2, RNF208, PDE6D, LURAP1L, TBC1D10A, POLR2D, GLYCTK, AKR1E2, EPHA2, EMID1, CCDC28A, IFT74, P2RX4, TMEM223, RPS4Y1, LZIC, AHNAK2, CPEB4, TFAP4, EBF4, IDH1, BIVM-ERCC5, SYNE3, CLDN7, FAM81A, ACAD11, IRF9, CARD8, PDZD11, CYP24A1, ZNF852, ZNF710, LHX4, RAC3, BSCL2, ATG9A, OTX1, KIAA1328, TMEM171, MYL2, GANAB, B4GALT4, SEC22A, RRP15, CDC25C, COL12A1, PRMT6, MTO1, D2HGDH, GJD3, SLC49A3, DHODH, KLHL11, NPAS1, IFNE, CTH, ZNF446, C1QL1, KLK7, PLA2G10, ADORA2A, PITX3, EMC3, GPD1, MFSD11, FSTL1, SAXO4, ZNF845, ZNF704, NUDCD3, HOXA1, RBP1, CIMAP1B, AQP3, UBASH3B, AFG2B, AKR1B10, PRX, ANKRD46, C2orf76, ZNF616, SREBF1, OR51B2, MT1F, TEPSIN, STEAP1, PRG2, ALDH16A1, TFB1M, TNNC1, WNT2B, RBM14-RBM4, INO80B, CTSH, ABCG2, ADSS1, SULT2B1, ASB3, ENOX1, SLC43A1, TRPM4, NUP35, PROM2, TMEM221, H1-2, ORM1, SPAG4, POPDC2, ZNF273, GRHL2, ZNF85, CDA, C7orf25, TMEM216, MMACHC, PRR19, TTLL5, CD164L2, MIA, ETS2, RAB3A, EFNA3, DNAJC22, BICDL2, KLF15, MPP1, COMMD1, NTF4, POC1B-GALNT4, PHOSPHO2-KLHL23, VWA1, NPB, GTF2IRD2B, SYNPO, ENPP5, FOLR1, VWA5A, CTXN1, CAVIN3, IFI27L1, SMYD2, RPL17-C18orf32, CDK5R1, ANGEL1, ZNF875, PTH2, C9orf78, MAPK8IP2, PHOSPHO1, LRFN1, ACTRT3, PHKG1, TNFRSF6B, CORT, ABTB3, ANKHD1-EIF4EBP3, TPPP3, NKX1-2, AKT1S1, LRRC23, DZIP3, SLC27A3, KLK14, CRKL, TEAD4, MYO1E, ATP5PD, AP4M1, TMEM198, SNRPE, VAC14, UPK3B, ADAMTS10, PUS10, ZCCHC3, SENP7, PLD3, EPOR, OSBPL5, ATOSB, HRCT1, MTSS2, ARL14EPL, ADAM15, EFCAB7, GLO1, TGFBR2, CAPS2, ZNF77, ST6GALNAC2, SMKR1, ZNF787, NAPRT, G6PC3, ZCCHC12, PRR15, NBPF15, TNFSF18, KLK10, MAGEA6, PGAP4, PLEKHJ1, SRD5A1, HACD2, SECTM1, GADD45B, CCK, CD320, HS3ST1, FNIP1, GTF2IRD2, EDN2, ABHD16B, ALKBH6, RPUSD1, SLC19A1, HNF1B, CBFA2T3, CISD1, TTC7B, EPN3, DZANK1, VGF, SATB1, ANKRD18A, TIPIN, PGF, H2BC12, RAVER1, TMEM209, WFDC10B, LYRM9, FTCDNL1, MRPS12, MAPK9, ANXA5, HR, TIMM17A, NPFF, JOSD2, TRMT61A, OR51B4, FOSB, IGFBP3, SETD7, PALS1, CFL2, NPW, CDKN2D, HOXC13, ZNF124, ZNF721, HSPB8, MED31, WASHC2C, CR2, ANKRD16, SAC3D1, ANXA2, ADAMTS14, ZNF668, MED14, OCEL1, ZNF777, EPPK1, DEPP1, BTN2A2, MYL12A, FBXL15, CSTA, UBE2E3, RDX, SRRM3, IFT20, F10, MORN4, NFIC, SLC25A51, CTSK, TEKTIP1, CGB2, LANCL3, ITGA5, TACSTD2, PKLR, NR6A1, PRR4, ADAMTS2, STS, APOBEC3H, PPIP5K2, SYT8, SLC6A8, SETMAR, TSPAN7, MPZL3, SKIL, ACTR3, HOXB2, ZFYVE1, USP21, FAM234A, SKI, DDIT4, SCHIP1, G3BP2, ENDOD1, CGB8, CRYM, LYG1, LGR4, ESRP2, TFEB, VPS37D, WFDC3, IFITM1, PFKL, FAH, G0S2, KIRREL1, PPA2, FMC1-LUC7L2, INAFM1, ARL4A, GSTT2, CASP6, RGS19, H3C1, AREG, ZSWIM9, GABPB2, GCOM1, WAPL, TMEM88, ZNF512B, FHL3, CD274, WDR90, LRP3, H2BC5, PARP16, LACTB, MSMP, TESK2, ZNF628, FAM32A, THAP7, CCDC61, RBM4B, CYB5D2, GNA11, ZNF791, LEAP2, SAMD5, NOXO1, KLK5, ZNF92, NBPF8, WDR31, THAP10, HINT2, TYW5, STX3, MXD4, MED10, HOXB8, FOXD4, RPS10-NUDT3, TEX29, FBXO36, PABPC1L, DPY19L3, SRXN1, EFNA4, IDUA, ZGLP1, RMND1, SNX25, KCNQ4, BCAM, MAN2B1, DHX37, H2AC6, NEK11, ATF7IP, CGRRF1, TMEM191C, NKAIN1, TCF3, C19orf81, H3C2, RIOK3, ARMC6, USP40, PPIC, TSSK2, KIAA0513, CTCFL, TSC22D1, OGFR, TMEM45A, TMEM14B, FNDC10, SSBP1, MTFMT, KRTAP3-1, CHST14, SPINDOC, CSGALNACT2, ARPC4-TTLL3, RAB26, SLC27A1, CSNK2A3, APBB1, MSRB2, PGBD2, FAM234B, MORN1, STX6, MYC, KLK13, MCTS2, LMTK3, CLYBL, SPNS2, DYNLL2, TCTA, HBG2, CSPG5, NUDT6, LRIG3, S100A10, SMIM29, PTGES3L-AARSD1, SIAH2, CFAP20DC, SAT1, NOS1AP, MMP25, PLLP, C3orf18, PDXP, KLK1, BCAR3, LYPD6B, MORN2, NOP9, MTERF2, TSLIG1
Column: pone.0116782.s001.xlsx-Table_E-Table_E_Different_expressed_genes_siSMYD2_Ctrl_higher_than_1_5_folds

Genes (2474): SNAPC5, VCF2, SMOX, LIPT2, MPLKIP, TNFSF13B, TNK2, FAM13A, POLR2J2, FASTK, SELENOS, TMEM125, CPLX1, CD40, KHSRP, SLC30A3, ORMDL1, GNG11, LETM2, PANK3, ACVR2A, PBX4, AMIGO3, PATZ1, GALNT12, PLEKHH1, FSCN1, NGLY1, SBK1, SERPINF1, SCFD1, WDR62, GBX2, SIVA1, HERC3, PDE6G, SPICE1, PEX10, CINP, CDK14, ARFRP1, IFT140, MTERF2, ITGB1BP2, SAMD4B, CPA4, CRELD1, ARPC1B, ANO4, COL4A5, DCTN5, PAWR, MYO15A, MMP17, NOC4L, PRG2, ICOSLG, TTC39A, REX1BD, RYBP, GTF3C4, NTPCR, PFKFB2, SUSD6, TBC1D1, HOXB5, CCDC159, PPM1B, GINS4, ZFP36L1, TCIRG1, CHIC2, LAMC1, ATRIP, CTRL, TUBA4A, FOXD4, CYP4F12, SYCE1L, SPATA2L, SERPINA5, TRNP1, SNRNP25, ABCC6, RPS4Y1, GMNN, TPM2, PROSER2, CDC20, TNNI3, SYNE1, SLC16A13, TUBB3, TDG, NAPSA, GADD45A, NFKBIB, DHDH, PTCHD4, PHOSPHO2, ACTB, GRPR, MB21D2, LIN7B, INTS1, POMGNT2, MUSTN1, SSC4D, WDR76, CLDN15, ABCD1, SGMS2, ATXN3, OAS3, ZNF446, ABHD18, RASSF7, TAF12, SLC45A3, RPL28, MFAP2, PIGH, MAPK15, CAMSAP3, GPRC5A, ASAP3, SNX18, GNG5, NUDCD2, TMEM42, PLEKHJ1, ABHD14B, PLPP3, DSC2, PDZD7, ATXN7, INPP5K, CAMLG, POLG2, BAG1, CAPN10, KHDC1L, SPARC, NOXA1, ITGA6, ADM, OXSM, PPFIA3, C8orf58, KLHL27, LYRM9, SH3PXD2B, DGCR6, PFKFB4, FAM47E-STBD1, OVOL2, COL13A1, ORAI2, FRMD6, EVPL, SLC66A2, CALCOCO1, ICAM3, TFPI, PCMTD1, SLC71A1, PFN4, SLC18A2, TSSK2, ACY1, RDH11, THBS1, HILPDA, CHAC1, SPINK2, CSNK1A1, RGS17, BFSP1, MTX1, MZT2A, SUN3, DNAJB9, ZNF44, CFAP70, CD163L1, TMBIM1, ELOVL6, PMAIP1, ASPRV1, LONP1, ACCS, BTBD10, ZNF814, PI4K2A, ZNF776, FER, SAT1, SCML1, PLXNB1, GALNT6, SPATA33, CASKIN1, PRIM1, ITPKC, ZNF697, WEE1, IRX4, MAPK12, SZRD1, TCOF1, CD99L2, USP19, SERPINB2, RBM24, SLC7A5, FGF11, SNX11, C1orf159, NES, BASP1, KLHL9, MOCOS, CFAP263, RRAD, TMEM41B, MTSS2, OSBP2, AMMECR1, ALDH16A1, DUSP23, KXD1, DNASE1L1, IFNGR2, RB1CC1, OAZ3, RBM45, ERCC2, RPL29, CFL2, MMP11, RUVBL2, P4HA1, IL32, CNST, RAET1E, RNF128, CACNA1B, CARS1, TAF5L, XAB2, TIMELESS, MRPL55, DNMT3B, GPR39, EFCC1, MYH14, MROH1, NSDHL, SPP1, C19orf25, FAM209B, MMUT, IDH2, CDH2, INTS6L, GBP3, RAPGEF6, CDC14A, SIN3A, TAF1A, RRAS2, ASAP1, ZHX2, NR2F2, KISS1R, LAT2, LTBP4, DUSP5, DNAJC21, NOS3, EEFSEC, TSC22D1, NTHL1, SERPINB9, CDC73, ARMC12, AMIGO2, SLX4IP, FAM193B, MT1E, MRPL4, POLD1, R3HCC1, NDRG1, CXXC5, TGFBI, TMEM51, SC5D, ZNF669, KMT5C, LURAP1L, CALB1, KREMEN1, SERPINB8, RNF146, ATAD2B, SLC22A5, TMEM64, ABTB3, EGR1, SLC25A35, TAF6, IRAK1BP1, SERGEF, PPDPF, RPS28, LAMC3, P3H3, PRRG4, PTH2, ZNF132, DOC2B, SPC24, SMIM26, TIPE1, ELP4, VIPR1, TWIST1, CCNB1, ANKMY2, CRELD2, PHGDH, FAM161B, HBD, BCR, VPS33B, AGO2, SMKR1, GPT2, VGF, GCOM1, SLC25A48, MIX23, PTPRH, RAB5A, DUS3L, ZNF273, EXOSC6, TTYH3, CD248, CEP104, PSORS1C1, FOXO3, STK32C, ENHO, LRRC61, MIF4GD, RFX2, BUB1B, APBB1, LGALS7B, MPP2, ANKRD13B, CCDC78, HGH1, CARMIL2, MED31, MOK, SLC37A4, TEDC2, GNA11, HLTF, B3GNT5, FBRSL1, PLAGL1, ABCC10, SORBS3, LRMDA, GPRIN1, HAPLN3, GLB1L2, BORCS8, ZNF714, CENPB, SEC13, MYZAP, TEF, CHCHD6, MCAM, RIIAD1, SLC45A4, TTC9B, ZNF428, PRMT3, SAP25, MREG, NMNAT3, PALM, BTNL9, IKBIP, KIFC2, ACD, JRKL, SCNN1A, H2BC17, UTP25, THOP1, SELENON, SDCBP, DCPS, LHFPL2, DEPDC4, CDK11A, ZMYM5, CABIN1, KLK1, KCNE5, ADAM19, NELFB, PRXL2B, UNC93B1, CA11, SORD, FOXD1, ULBP3, IFT74, CHMP4A, DYRK3, ZC3H3, OSBPL5, PUDP, XYLB, LYSET, RAB24, MYOM3, NOVA2, IFI35, AHNAK, MPV17, ZDHHC12, TMED6, VSIR, ZNF267, CCDC9, ITGA3, IRF5, HMOX1, ARHGAP29, CA8, MCTS1, HSD17B7, USP13, MCAT, THYN1, ANKRD37, DNPH1, GATA2, MKLN1, CDK5, NBL1, VAV2, REEP6, DMWD, PLEKHA3, CFLAR, CRYL1, TBC1D16, HSPBAP1, UCN2, AGO3, IFT81, NIPBL, NBPF14, SUSD2, NUBP2, SPRN, PLCG1, FOXM1, GALM, GSDMB, ZNF707, PSMD1, DDX54, RND3, GFER, LIN7C, ZNF516, ARHGAP4, SLC25A10, SLPI, MAP3K8, GPR137, XRRA1, TRMT11, FBXW9, COMTD1, CREBRF, TANGO2, PARD6B, RC3H2, SGF29, EID3, EPHX2, RALGPS2, ARRDC3, ANP32A, HEATR5A, ACSF3, MCC, TNFRSF10B, EMC10, SWSAP1, CDR2L, TLX3, TTC7B, C1D, TBC1D23, EVA1B, GRAMD2B, GEMIN6, METTL27, GALT, PCOLCE2, MSANTD4, KLK13, MRPL33, YJU2, ECHDC3, MYO15B, FAH, H1-10, BIRC5, TTLL3, TBXA2R, TRABD2A, CTSV, CFAP119, SELENOI, DCAF11, RNF31, RABL2B, PEX39, RILPL2, ANKDD1A, FDFT1, STMN3, ZNF837, UNC50, IDI1, IL17RA, NOP10, ZNF654, CSRNP1, ARHGEF35, CTNNAL1, ZNF205, GOLT1A, AKR1B10, BTK, MRPS33, ARHGAP5, HMGN4, CHRNB1, HNRNPA0, NUDT8, KRCC1, PRKAA2, SSTR5, SERTAD1, HLA-DRB1, TRIM45, ADM5, HACL1, ZNF496, THTPA, CD59, PLIN3, DCP1A, FUT3, BIK, GPR3, SYNE2, ANAPC10, JAZF1, FBXL14, KIF16B, RND2, TESMIN, BANK1, PLEKHF2, SNRPG, RDH10, FOXP4, S100A10, PRSS22, BRICD5, APIP, AMDHD2, CKMT1A, UNC5A, PPFIA2, MIER2, ABHD16B, MFSD11, UBE3B, ZGPAT, VAMP8, RBMS1, FAM171A2, CEPT1, GNG7, PSAT1, HERC4, FNTA, ZBTB18, FAM86B1, ITGAX, MRPS6, ACHE, TMEM229B, SPRYD7, ALOXE3, PYROXD2, FNDC11, ATAD3A, RNASE1, PRTN3, ARV1, NIPAL2, H1-2, OSMR, OSR2, BCL7C, ESPN, POLR2F, RNPEPL1, DCN, FRK, RHEBL1, EMC9, ELN, SELENOP, OFD1, SERF1A, ZNF581, NCOA7, SLC25A12, EXOC6, KCNK1, PRR15, FECH, CA2, NIFK, ALDH5A1, GNG12, TSEN34, NDUFAF6, SMPD1, RBIS, ACAD11, ALDH3B1, LIMA1, DMRT1, TLE6, NIN, TIMM17B, ZDHHC1, NOXO1, PEG10, ZDHHC24, RTN4, PLK3, C19orf53, RNF139, SNX21, MRPL53, UFM1, TRAPPC9, OSBPL2, BIVM-ERCC5, PICALM, PIK3IP1, USP5, CRYGS, C2orf76, TACSTD2, FEM1C, FUBP1, FNBP4, AZI2, ZNHIT6, ATG4B, EFCAB10, SWI5, OPTN, EIF2B2, TANK, PINX1, RNFT1, CACTIN, ANKRD10, TRIM46, GTF2F1, S100A2, BMP6, TMEM87A, ID3, ANKRD11, PDCD7, RAB36, RASA1, HACD2, TOP1MT, BCDIN3D, LATS2, EPAS1, MLPH, CSPG5, TPMT, HPCAL1, TJP2, SPACA9, BIRC3, KIAA0040, GATD3, CLIP4, SCRIB, C6orf62, USP21, PDXP, PRSS3, FAM184A, TRMT10A, GON4L, FOXRED2, DCLK1, PRKCH, PPP4R3B, CRYZL1, NGEF, METTL22, AP2A1, RASAL1, SMARCD3, GPRC5B, CLDN1, IL17RB, SPA17, RPUSD1, ALDH2, PLK1, CDC42EP1, S100A6, CXCL1, TBC1D19, ROR2, RAET1G, ATOSA, IPMK, TMEM65, CDH3, NDUFA11, TMCC1, SLC25A32, CTSH, RILP, SLC25A23, MANEAL, BBS12, KRT15, ACTA2, PPP1R9A, BLOC1S2, RABIF, AUH, ANXA9, PKIG, MTURN, ADAMTS14, SLC25A51, PTP4A1, CCDC92, KIZ, NUDT17, FAM76A, FOXN2, EPHB6, TSPAN12, ZDHHC14, NCAPH, BMERB1, EIF4G2, USP53, RHPN1, ZNF324B, PUS10, GCDH, RRBP1, NSRP1, NRP1, IL6ST, HOOK3, WDR20, PPP1R15A, GLOD4, CRLF3, YPEL3, TGIF2-RAB5IF, GRHL1, ATF3, INCENP, ID1, EEF1E1, OBSCN, CASP9, TRIM37, DPP8, SLC30A1, TRMT2B, CLDN12, MT1X, SLC25A37, CGB2, ADAT1, HEY1, PRRX2, NECAB3, RNF217, RNF166, NR1D1, ART5, POLR2J, INPP1, RABGGTA, GCHFR, LIG1, ARL2, CTXN1, EDEM3, ERICH1, APOBEC3F, CRIP1, MXD1, PIBF1, RPL17-C18orf32, TTC31, HABP4, C12orf57, SHROOM2, TOB1, MPZL2, LENG1, FAAH2, SLC2A4RG, GEMIN7, FAM120B, KRT10, ZNF155, DEPDC7, WDR83, C11orf68, FKBP11, RXRA, HOXC10, DIMT1, GDF15, MEMO1, WNT10A, AXIN2, HES4, IQCE, MED19, RTN2, RABAC1, DTL, NME5, THAP8, LAMA3, CSPP1, RNASE10, MOSPD3, DVL2, PLPP2, FBXO30, PRIMPOL, PRAME, ANTXR1, IRF2BP1, SKP2, PRPF18, RPP21, HAPSTR1, CYP51A1, RFXANK, SCN5A, SOCS2, TMEM35B, PTPRE, COMMD9, DACT1, PRDM1, GAL3ST4, ERP44, SNX33, CLDND1, PRR22, SERINC2, CCDC71L, MICALL1, MORN1, FAM78A, JDP2, SLC30A9, ASNS, ERBIN, TMEM94, ELF1, RAP1A, AP5Z1, PLCB2, MARCKSL1, TP53INP2, SLC16A6, STAT4, PALS1, LHPP, HK2, DCAF15, ALCAM, PAXX, FAM117B, LPXN, HIBCH, GRAMD1B, HOXB13, RDM1, PRR12, ETNK2, PRPF31, ARL14EPL, MSRB1, FHL2, EEF1AKMT3, ILF3, UTP14A, UFSP1, PRKAR1B, KIAA0513, TACC3, WWTR1, MID2, TONSL, NEURL1, CCDC134, GLMP, ARHGEF25, CELSR2, ARL9, ECM1, SPC25, AIF1L, TMEM119, HMG20B, TFB1M, SGSH, RTBDN, ARHGAP10, ATG2B, DIRAS3, MTMR3, THRA, SULT1A1, CCDC74A, GNG13, PKIB, SAXO6, OCLN, RGS12, CDK3, EPS8, NR4A1, AKAP12, NBEAL2, HSPB6, EXOSC1, MAP1LC3B, RAD51D, CORO2B, TMEM50A, KPNA5, PIMREG, SYMPK, IGFBP2, MANEA, CEBPA, CEP70, DKK1, FEZ2, CDCA7, MISP, C1orf116, ADHFE1, SAXO4, CDT1, RNMT, ERLN, SPIRE1, FOSL2, MTO1, DNPEP, REEP1, PHLDB3, COQ8A, RGCC, MACROH2A2, ANO1, PAQR5, NRBP2, SUSD3, CHST15, STOX1, PIGQ, ARHGAP39, ZNF367, EIF1, GDF11, HECA, LRP5, SPRY2, UCHL1, MRPS12, VEGFA, ZNF180, HSPB1, ATF7IP2, RRP8, SLC38A2, GRIN2D, GTF2IRD1, TMEM160, HIVEP2, TIMM10, PARVB, POMGNT1, CENPM, EBF4, SEC61G, PEA15, FOXF1, TM4SF1, ACP6, KIF9, ZNG1F, GABRD, ASTE1, KBTBD7, PCCB, EXOSC5, TRIML2, VEZF1, ZNF90, RBBP4, ARMCX5-GPRASP2, TMEM129, EVI5L, IFITM1, ATF1, CYB5A, SPDYC, PRKG2, FBXO3, MGLL, MICALL2, NUDT18, EFNA2, IFRD1, CDK16, ATOSB, NBPF12, ANKRD13A, SMAD3, GAREM1, ATF6, SYT8, SCARA3, SAMD1, ZNF335, JMJD8, MICOS13, ADGRL1, PLCG2, SPINDOC, GJD3, CTTN, ZFP37, ALKBH7, FBXW4, TIMM13, TLCD4-RWDD3, OSBPL7, P2RY11, SLC68A1, NDUFB3, NCAPD2, NMNAT1, ETFRF1, MAP1S, MNT, PPA2, NCOR2, COX8C, GABARAPL1, MCM4, PLCD3, PANK2, CD68, SMYD3, RMDN2, MPZL3, FAHD1, PEX3, LRP3, HMGCS1, CORO1A, CCDC13, H2BC5, VKORC1, GINS3, DUSP7, CD58, NFE2, PTGR2, ICAM1, SESN1, IER5L, PECR, TNFRSF10C, TRPV1, GPATCH2, UPF3A, FBXL16, DHODH, DCAF4, ALKBH6, FAM110A, SLC43A2, ATL3, MKI67, PEX16, RHBG, GRIPAP1, TSTD3P, RABL2A, NMRAL1, CAPN3, H2AX, MTRF1, SERINC1, MICOS10-NBL1, CDS1, TRIAP1, NPR2, NDRG2, IMPA1, TSPAN1, UNC119, UCHL3, DYNC2LI1, ASB9, CDCA2, ZBTB38, CXCL3, FARS2, HERC6, NBPF3, TNFRSF10D, UBE2S, LYG1, STARD7, ZKSCAN3, TNS3, ARL6IP6, MTLN, TMEM38B, FZD1, GTSE1, WASHC3, ESPL1, ATP5F1D, SPTSSA, PAFAH1B3, EPB41L4A, NCLN, PYY, PLCB3, ZBED11, SLX4, GRAMD4, EZH1, DAZAP1, RNASEH2A, NUCB1, AGPAT4, RBM14, MCM7, GNPTG, PGGHG, ERG28, COL1A2, UBN2, NUCB2, KCNS3, SPOUT1, LAMTOR1, REPIN1, CIT, SREK1IP1, LGALS3BP, TRIM38, FAHD2A, C8orf82, HBEGF, RABGEF1, TOMM40, GALNT5, MCM5, CLCN6, GJB4, OLFM2, SNX1, ELK3, AARS2, PLOD1, RUSC1, MDM2, CCDC88A, CNTLN, SNTA1, LYPD6B, ROGDI, NDUFS8, RAB33B, NOCT, KLK6, SBDS, LMO2, LIAT1, SLC19A2, C8G, COLGALT1, EGLN1, LMNTD2, CCDC91, ETS1, IL20RB, CREBL2, MAP3K6, CHRNE, CTSK, CCDC124, BLCAP, RLF, ZNF235, PITPNM1, LIPG, NME3, UBTF, CLEC4A, SFT2D2, AP3S1, RBBP9, TOGARAM1, TMEM135, PMCH, IGFBP5, HSPBP1, ITGAM, KHK, KHDC1, ADCK5, SRD5A1, KIF20A, PACSIN3, ATP6V0A2, IFNLR1, PNKP, ADRM1, SRRM3, S100A16, PCK2, CRIPT, STIMATE-MUSTN1, ZXDC, EIF3C, SNX25, COL18A1, JMJD7-PLA2G4B, PLEKHA7, PMS2, QPRT, REEP2, PHOSPHO2-KLHL23, KLHL11, JHY, PTAFR, BLOC1S1, CLASRP, LRRC20, LBX2, APOA2, FAAP20, TTC21A, BRAT1, HROB, AURKA, ZNF655, PRKAG2, SEMA6B, NKAIN1, FHOD3, C19orf47, GJB3, CASZ1, NEURL1B, HEBP1, ATXN1, SPDYA, FBN1, LAMA5, PSTK, PRIM2, NDC80, CFAP20DC, ARHGAP40, CMC4, CSNK2A2, RAVER1, TMEM217, RGS20, CCDC3, C1QL4, ACADS, PPP6R2, CHCHD7, TP53INP1, NTF4, CMC2, EPS15, PAOX, KCND1, MSH6, NAV3, MR1, GPR87, TEDC1, NRGN, HBP1, ANPEP, LSM11, KICS2, CYP2R1, SNRNP70, AXIN1, FAM24B, LIMK2, ARL4D, KCNQ2, PER2, UBE2E1, TMEM88, MMP2, KBTBD8, CCDC126, CHAC2, ZFP90, UPP1, PANX2, TWF2, PDK3, SYTL1, GARIN5A, RBM42, BBLN, UGT1A6, TAGLN, TPM1, RET, AHCY, ZBTB1, SPHK2, POLA2, TRAP1, ZBED5, OST4, C15orf61, HSPB8, SNX9, GOLGA5, CRACR2B, CFAP92, ZNF559, MYL5, PCNP, VRK2, AGTRAP, NPW, SCYL1, UNC5CL, GTPBP2, MAGEA6, KIF24, MDP1, RO60, HAUS8, ABL2, DIPK1B, IRF9, GAS2L3, RNF6, RAB43, C17orf58, POFUT2, PLXNB3, ABI1, BSCL2, IGFLR1, EIF1B, POLR3D, LCN2, ABHD11, FKBP1B, HR, TUFT1, TP73, FANCA, FUT4, NAP1L5, PDK2, SELENOM, THRB, BRD3OS, CD320, ING2, CCDC107, ZNF225, ZBTB10, MIA, MED25, TRIOBP, MSH4, ARL6, HOXC6, INO80C, SERTAD2, CES2, CYB561, NELFE, CIRSR, UBAC1, GOLPH3, DHPS, CDCP1, DHRS7B, EGR3, VSIG10L, C7orf25, GMPPA, EFCAB11, HACL2, CCDC186, THAP1, BLM, UTS2, SPPL2B, BRD3, ZNF675, POLB, PRKAB2, HNRNPLL, AMN1, IL6R, VEPH1, PIF1, RALGDS, FHIT, TMLHE, SIPA1, GPR137B, GPATCH11, MARF1, SHPK, EPHB2, SLCO1B3, CENATAC, MYSM1, JMJD1C, PNPLA8, C1QL1, RAP1GAP, CHD7, RNF126, ZNF277, DENND6B, LRRC45, CD274, ZNF217, PDK4, KIFAP3, CHMP6, LIMK1, PRMT2IP, SMG6, BOLA1, CKAP4, BCLAF1, VPS51, MYL12A, ARHGEF19, TRPM4, DPH6, IDUA, FNDC10, IMMP2L, PNISR, FEN1, H4C8, PAN2, CCDC34, AGAP2, IL23A, SMPD2, TRIM28, PIR, BHLHE40, ZFYVE1, ZNF75A, WDFY3, FOXC1, ZSCAN9, KIF26A, SPOCK1, TRIM56, RRP12, CAMK2N1, LAMTOR3, KRT20, TMEM126B, ONECUT3, FGD6, MT1F, TELO2, DUSP14, KLF4, DNAJA1, PLEKHH3, RHBDL1, RAB11FIP5, CYLD, PRELID3A, RREB1, BCAR3, ZNF618, RFXAP, NOP53, NT5E, ENOX2, SCRN2, SMPD4, CLIC3, NUDT6, RFPL2, PYCR3, MILR1, DUSP11, DNAJC12, LTA4H, ANTKMT, TMEM132A, NAMPT, NAA10, SEMA3C, SPEG, ZNF354B, TUBB, ELAPOR1, SPOP, RUBCN, JMJD7, MVB12A, TYSND1, LEMD2, EGFR, MMP1, ODAD2, TNS4, ANG, RBM14-RBM4, D2HGDH, CLMB, SH3BP1, H2BC21, DRC9, MPND, EIF4EBP1, ATP5MK, ARHGAP12, FAM234A, ATG12, POSTN, ZNF250, WDR54, WRAP53, EPN1, LIX1L, MTHFS, FIBCD1, ZNF14, SPNS2, ACAD10, CCL2, COL17A1, FAM222A, NDUFA10, GMPPB, TSPAN19, SLC25A11, IGSF8, CST6, MAST1, MRPL12, RPS27L, PYCR2, HDGFL2, PABPC4, RIOK3, BEX1, CCL26, FOS, NAA30, RP2, SAMTOR, NAP1L4, CYREN, STUB1, FN1, CSGALNACT2, TMEM150A, ZNF177, LIPT1, POFUT1, ZFAND6, BCKDK, SPIRE2, FANCF, EPHA2, MRPS17, H2AC6, CCS, OLFML2A, FNIP1, RECQL, FIRRM, BEND7, GCAT, ZXDB, POLR2I, MT2A, TNFRSF10A, GADD45GIP1, ERO1A, SBF1, DCD, DYNC2I2, DHRS4, ZNF827, UQCR10, ABHD13, MRPS26, HEXD, IRF2BP2, PPP4R3A, C6orf52, FBXO8, DRAP1, PTPN12, UBAP1, ZNF133, IGFN1, TIMM9, ADGRF1, CDCA5, GALNT11, PIGL, BCL10, BORCS8-MEF2B, TAF9B, MAPK8IP2, OGT, EML5, TNFAIP3, PLAC8L1, DPM1, TMEM91, KLHDC4, TUBB4B, GPR160, SGK2, AHNAK2, ADAMTS7, EEF2, SANBR, PFKL, ESAM, OGFOD2, CTCFL, SELENOO, FRMD4A, GEM, MFNG, POPDC2, SACK1D, FBXO2, CHTOP, PROM2, C19orf81, UBE2V2, MPG, NPAS1, RBP7, SMIM14, PDZK1IP1, RAMAC, TMEM140, XXYLT1, ZCWPW1, RPL36, GIPC1, HOXA1, MOB1B, TBL1XR1, FBXO16, CCDC71, SNRK, MYH10, MYL2, FN3KRP, FXYD1, UHRF1, AHSA1, SF3A2, SHKBP1, DPF1, ZFPM1, METRN, IFI27L2, SLC25A33, COL9A3, ATF5, TECPR2, TBCK, MIEN1, PDP2, ULBP1, CILP2, ZNF800, DMTF1, NDUFB10, SRSF7, CC2D1A, BLOC1S5, SHMT1, IRAK2, TNFRSF12A, UNG, PKN1, RAB34, F3, ITGAV, GINS2, EPPK1, LSM3, ZMAT3, SECTM1, VIM, MUS81, GTF2F2, PLAC1, RAB40AL, NEK2, SOX13, FAM110C, SLC35A5, NDUFS4, H3C1, PER1, AKT1S1, CD164L2, PACC1, PDGFB, SARS2, IFI6, GAA, FZR1, TMEM45A, KLF10, FMNL1, TTC21B, ABCG2, ZHX1, MYL9, UPK3B, CYP27A1, CLK1, IQCC, B4GALT6, H2BC15, MRPS34, EMC3, SERPINE1, RPS15, ELL2, HNF1B, POC1B-GALNT4, DYRK1A, SYNGR1, ATXN7L1, UBL3, CSNK1G2, FLOT2, DPYSL5, KATNB1, ZBTB5, ZSWIM9, KCNE2, SDF2L1, NTSR1, KCNQ1, ZDHHC21, CNN2, SETD1A, DPP7, TCTN1, DLGAP5, BARD1, MEAK7, FGFBP3, MYLK, ANXA1, CDKN1A, KRT13, ZFP36, LSMEM1, ATP8B3, CAPZA2, IMPA2, NUDC, SAPCD2, S100A14, IFT56, BDH1, GSDMD, NUDT1, MOSPD1, PTGES3L-AARSD1, CLSPN, RNF103, KIF1C, CRYM, MRPL15, CBFA2T3, TXNDC11, WAPL, NABP1, ZFX, RGMA, ZFAND2A, PNPO, KLRK1, HSP90AA1, HSPA2, MCTS2, THEMIS2, GM2A, KANK2, DET1, DNAH14, ACSM3, CHCHD10, NT5C3A, ACSS2, AKR1C3, UBE2L6, SLC49A3, ACBD4, ZNF416, TKFC, NME1-NME2, MSMO1, AGAP4, PMEPA1, GDPD3, TSSK3, ZFP41, HUWE1, ZNF738, KLHL22, ATG10, NPTXR, ARHGAP9, PSRC1, SLC39A3, CEMP1, COMMD8, HDAC11, SEC31B, TRIM4, ZCCHC12, SPATA7, PPP1R3E, TMC7, NPHP1, AACS, ADGRE2, CGB7, CAPRIN2, PRIMA1, CCDC80, GSTT2, UCK1, PPP1R1C, POM121, NR6A1, TNFSF18, ZNF805, KPNA4, ZSCAN32, ABCB1, SPTSSB, PIP5KL1, E2F2, MBOAT1, DBNL, WDR25, SULT2B1, PMF1-BGLAP, TXNRD2, PAXBP1, TMEM38A, STRADB, EML1, GAMT, CNPY3, SLC38A10, EVL, RELB, NBPF15, SQOR, ZNF219, STAM, GPR162, SYT12, INS-IGF2, MXD3, IDS, GAL3ST1, GTPBP10, MZT2B, EBP, DDIT3, MIS12, TRMT6, CHAF1A, INSIG1, NECTIN4, CENPF, ZBED3, ZNF362, SLC29A4, EMP1, RND1, VTI1A, MAGEB17, DNMT1, TGIF2, TBX19, LY6D, ANKRD39, BMAL1, DOCK6, CYP4F3, ZNF358, FN3K, SPECC1, WNT7B, MYO1E, CGB5, RBM47, SLC38A6, TOPORS, FAM221A, HSD3B7, ZNF385A, TSLIG2, RABL6, ZNF182, NDUFB7, TSC2, OTUD5, MAD1L1, BIN1, CHPF, HEATR5B, ZNF674, PPP1R16A, ELOF1, LIN52, GNG10, AADAC, KRTAP2-3, ZNF79, PIN1, C21orf58, LEPR, DZANK1, BMI1, ABHD14A-ACY1, TSLIG1, VWA1, CDRT4, SFI1, NAGPA, SSBP4, FAM227B, SDC1, SLC2A8, PEX11G, SCHIP1, SLC6A13, ATP10D, PTRH1, PRMT7, THBS3, GPM6A, VPS11, CLUH, TTC32, WNT3A, SCG2, STAU2, PNRC1, TIFA, SLC1A4, SGO2, TNRC18, CBLB, EXO1, RNF19A, SPAG9, SPOCD1, MMP15, SPATS2L, PPP3CB, TMEM267, PDIA4, TMED7-TICAM2, EXOC2, GEMIN8, GPHRA, SMARCA4, SPACDR, SH3GLB1, ENGASE, SAMM50, SCNM1, POLD4, COMMD4, SLC16A4, NANOS3, ZNF414, AURKAIP1, FHIP2A, SH2D3A, FCHO2, STX1A, NRTN, THAP7, SELPLG, CEP112, MEX3D, BEX2, PYGB, ANGPTL4, RAB15, CHTF18, NBPF8, B4GALNT3, ATP2A3, MDFIC, ZNF689, ZNF865, CLDN16, CENPP, ETFB, SPSB4, KAT2A, LLGL1, WDR81, DNASE1, PSPH, BOP1, ST3GAL4, TMEM161A, KRTAP2-1, F2RL1, TRAPPC13, CRLF1, TRAF7, ZNF143, EHD4, DUSP9, PIK3R2, SH2B3, MYT1, PSMG2, CAPS2, KIDINS220, RTN4IP1, CACNB4, FAM241A, MAFF, MAP4K2, ARHGAP42, CDKN2B, FZD2, KDM3A, IFI27, PANK4, ADPRM, PAK6, TZMP1, MYH15, AHRR, COL4A2, TMT1B, SLC38A7, PDLIM7, NCEH1, XRCC1, FBF1, NPEPL1, PRXL2A, LGI3, SERPING1, SHFL, ATF7IP, PRKCSH, FLYWCH2, ZNF789, IGHMBP2, ZNF704, ARHGAP44, OTUD1, CORO1B, WDR90, TICAM2, EIF4EBP3, VKORC1L1, HAUS5, GLS, BTG2, MID1, TIGD5, SHANK3, IFT22, KLF15, PYCR1, SPOPL, DYRK4, THOC2, CD70, EXOC4, ACAD9, ATXN7L2, CCNB1IP1, MOSMO, HMGCR, SDC4, CAVIN3, RAC3, CYSTM1, PINK1, AAMDC, NT5DC2, GPR161, AKT1, RNF122, MCRS1, LDLR, CORO6, DIPK1A, MELTF, SDCBP2, CFD, SOX7, AIP, TSNARE1, PGLS, DRG2, LYST, ARRDC4, DEFB131A, AEBP2, DGLUCY, CDHR3, SYNJ2, CRIM1, ZNF480, SCAND1, GAS2L1, LCP1, SETDB2, DNAAF4, SATB2, MAP3K10, PNRC2, PROS1, IRF7, CYP4F11, HLA-DRA, CDK11B, FAM135A, WDR45, LAMB3, IQGAP3, STRN3, ZNF688, UGT1A9, CCDC112, PPID, COQ10B, SVIL, TEX36, EMP3, CAAP1, HSPA8, ARL4A, HES1, AMPD3, NDUFV1, NR3C1, DUSP6, ASPSCR1, JMJD4, LPIN1, CCDC180, FBXW7, R3HCC1L, JOSD1, ACSL4, TBL3, LMNB2, TMEM40, JRK, RMND1, PABPN1, ATP5MF-PTCD1, PBLD, ACOT9, UQCRB, C14orf119, BMP2K, EREG, C2orf81, MACROD1, NBEAL1, DUSP1, E2F1, STARD4, LRFN1, DHRS12, ARHGEF26, PEX14, TMX3, NOTUM, DHRS2, BIRC2, DND1, CCNE2, DHRS11, ANKS1B, SCRN3, FAM209A, DBN1, SLC39A4, MSRB2, CYP2C8, ZNF558, SREBF1, SMG9, H4C4, HADH, ARFGEF1, CPTP, HMSD, GAD1, INSIG2, DSC3, SDHAF1, KIAA1328, DSCC1, SHANK2, CENPS-CORT, IAH1, CBX6, ORC1, NPHP3, NICN1, LAMC2, ZNF784, AP4M1, SPAG7, MAN2B2, YIPF4, ADORA2B, SLC6A9, POMK, BTBD2, ARVCF, TUBA1B, SLC12A9, ZNG1E, KCNMA1, TRMT13, CHST14, FAM25A, INPP5J, LRRC23, IKBKG, WHRN, ZNF512B, TMEM106B, SAP30L, FAAP100, TEX29, NME4, U2AF1L4, GET3, TULP3, NPIPB3, KIAA1143, TNNC1, AIFM3, H3C2, LAMTOR4, TIMM17A, HACD1, TSC22D3, MC1R, HCFC1R1, ZNF653, LZIC, TRAPPC6A, BLID, MARVELD1, MSRA, TCF25, MRPL57, SLC4A7, TUBB4A, ITPRIP, TGFA, EXOC6B, GRIN1, CD55, FKBP2, FAM120C, YPEL5, RASGEF1A, RRM2, KAT2B, CCDC167, CARHSP1, MICA, HELQ, YWHAZ, DZIP3, ERRFI1, COX14, EFNA3, CENPA, CAV2, CXCL8, ADIRF, SNAI2, RFC1, RRM2B, NDRG4, PELI3, WDR18, PLXND1, PDE9A, LMF1, NKX1-2, NRG1, RGS3, BABAM1, TENT5B, TRAIP, AXL, CHAF1B, SPAST, ZNF280D, TOR1AIP2, LEAP2, C1orf53, SKA2, CSF2, ADISSP, EIF2AK2, SLC35G2, LENG9, CNOT3, ARF4, ARC, MKRN2OS, KLF6, OTX1, LGALSL, FAM3C, CD24, SUGCT, ANKRD44, JOSD2, ADAMTS13, PLA2G4A, ABAT, MCM2, FAIM, ALG10B, ETS2, SS18L2, MAP2K1, GULP1, ZFPL1, TSACC, TCAP, DHTKD1, IRX5, TMEM203, TREX1, MAFA, DNMBP, ABHD17A, ZNF839, HS1BP3, IRS2, HRCT1, INO80E, DACT3, NCAPG2, PPM1A, IFI27L1, DOK3, VSNL1, EPM2A, TPRN, HFE, APAF1, UBXN2A, VWCE, BLZF1, QRFP, H2AC14, TRAPPC6B
Column: pone.0116782.s001.xlsx-Table_F-Table_F_Different_expressed_genes_siSMYD2_BIX_siSMYD2_higher_than_1_5_folds

Paper: PMC4285553 (part 2 of 3)
